Paper: PMC11457845
Gene lists read by software from the paper's tables and supplementary files (Rummagene). Names were converted to human gene symbols, whatever the organism studied; row order is not kept.

Column: jciinsight-9-179292-s017.xls-Supp_Fig_3EFG-variable; jciinsight-9-179292-s017.xls-Supp_Fig_3EFG_p_values-marker
Genes (9): CD274, CD40, CD44, CTLA4, EOMES, KLRG1, MRC1, TNFRSF4, TNFRSF9
